Paper: PMC11994420
Gene lists read by software from the paper's tables and supplementary files (Rummagene). Names were converted to human gene symbols, whatever the organism studied; row order is not kept.

Column: fonc-15-1524714.nxml-Table_1-Gene; fonc-15-1524714.nxml-Table_2-Unnamed_0
Genes (20): CCNB1, CENPK, NUF2, TTK, SKA3, KIF15, BUB1B, ASPM, NCAPG, PBK, KIF23, CDCA8, DLGAP5, CDK1, KIF11, CCNA2, NCAPH, MAD2L1, TOP2A, HJURP
